Paper: PMC11333953
Source: Rummagene, which extracts columns of genes from supplementary tables. Genes are given as human symbols even where the study used another organism, and not in the table's order.

Column: SC-015-D4SC03580A.nxml--Target_in_DrugBank
Genes (5): HMGCR ADRB1 XDH VKORC1 PPARA
